Gene lists read by software from the paper's tables and supplementary files (Rummagene). Names were converted to human gene symbols, whatever the organism studied; row order is not kept.

Genes (5): CASP1, CASP8, MALT1, RIPK1, RIPK3
Column: main.nxml--Effector
Caption: We have summarized innate immune signaling network architecture around the known protein adaptors in **Table 1**  Exemplary innate immunity signalosomes, their ligands, and domains of interestCASP1RIPK3CASP8RIPK1TRAFsIKKsIRAK4,2MALT1

Paper: PMC8059202
